Source: Rummagene, which extracts columns of genes from supplementary tables. Genes are given as human symbols even where the study used another organism, and not in the table's order.

Genes (8): ABCD1, ATXN3, ELP1, FMR1, HTT, PLP1, SCN1A, SMN1
Column: 1756-6606-7-22.nxml--Gene_responsible
Caption: spinal muscular atrophy [49], spinobulbar muscular atrophy [50], Friedreich’s ataxia [51], Alzheimer’s disease (AD) [5**2**]  Representative reports on neurological/psychiatric disordersMeCP2, CDK5L5SMN1IKBKAPFMR1ABCD1PLP1SCN1APS1, PS2, APP, sporadicα-synuclein, PARKIN, PINK-1, LRRK2 etc. sporadicSOD1, TDP43, FUS, C9ORF etc. sporadicAndrogen receptorHTTATX322q11.2, sporadic

Paper: PMC3977688
